Source: Rummagene, which extracts columns of genes from supplementary tables. Genes are given as human symbols even where the study used another organism, and not in the table's order.

Genes (1067): CTSF, TAF11, MTX3, IREB2, DNM3, VCL, MXD1, TMOD3, IQCJ-SCHIP1, C5orf24, OTULIN, ELMO2, MYBL2, MCL1, SIDT2, DEF8, TFEC, USF3, SNX24, SCMH1, GID4, VTA1, IL17RD, EPS15, ATAD2B, NCOA4, PEX5, SPSB4, TMEM151B, AQP4, TTC9, VASH1, SIDT1, COL11A1, FREM2, RALGPS1, SDK1, VCPKMT, HTR7, ADAM19, COL19A1, FSTL1, SCAF11, CYCS, ZFP36, ZSCAN25, OTUB2, SOWAHC, LDLRAP1, HSPG2, CECR2, SCN3B, HAS3, FAM241A, EMP1, PDK4, EPHB3, CAMK1D, LRCH1, RMND5A, SYT7, STRN, RNF138, TRIM66, MAST4, KDM5A, FRS2, ISG20L2, ITGB1, KCTD15, PTBP3, TDG, PIK3R1, WDR81, DENND6A, GPR37, ARHGAP20, GRIP1, ADAMTS10, DCLK1, KLHL8, SLC30A3, OSTC, FBXW2, MGA, JAZF1, OSBP, DSC2, AP1G1, NAPB, MAZ, ZFP36L1, PDP2, OSBPL6, ANKRD13C, MFAP2, CLDN1, EDC3, FAM167A, TRIM63, ZMYM3, TSPAN4, AP4E1, STARD9, VEGFA, SSC4D, FOXN3, CCN4, PCDHA7, PCDHA1, REV3L, NCOR2, ZNF532, YPEL2, HNRNPF, COL4A6, UBN2, PTP4A1, AMOT, CCNJ, TIMCC, CPSF7, RAPH1, PTPRD, USP37, CEP85L, PITPNA, ARPP19, BRWD1, SESTD1, COL21A1, MINAR1, GPAM, SMPD3, WAC, PITPNM2, BACE1, RAB12, FOXJ2, PPM1E, RNF144B, TXLNG, KCTD1, DOLPP1, B3GNT5, BEAN1, COL1A2, FREM1, KCNIP2, TMEM266, TRA2B, SETD5, ANKRD52, BCL11B, IKZF4, FAM13B, GMFB, SVIL, CRISPLD1, AP3M1, SLC16A1, DLGAP2, ZCCHC17, IRGQ, DDX46, PARG, PGAP1, LTBR, CEMIP, TNFAIP1, IGF1, SPRY1, ZC4H2, TRAF3, RNF214, COL6A3, SBNO1, TP53INP2, DIP2C, ADAMTS5, MYCN, GPX7, PIAS4, SHROOM4, CEP68, LIMS1, PRKG1, PDGFB, RARB, UBFD1, ADAMTS19, SOX12, STK35, NATD1, CELF2, TMEM250, XPO4, LSM14B, GSK3B, SYT9, DSG3, HAPLN3, PRR3, PTHLH, TMEM255A, KDM5C, DTX4, NR3C1, SNIP1, TMEM229B, PCDHAC1, ZNF512B, ZNF396, LAMC2, NFIX, PLEKHA8, PHC1, GNG12, F11R, ITGA6, ADAMTS6, SLITRK4, NFATC3, KNOP1, EIF2S1, REST, MAPRE2, BCL9L, GRPEL2, TYW5, MOB1B, POLR1D, C5orf15, ZNF346, DCP2, UBIAD1, TANC1, POU2F2, HRH3, PCDHA13, LGI2, DGKH, HBP1, ZFP91, SRGAP2, SPPL2B, PLXNA4, PCDHA9, CAMKK2, AFF4, RCC2, TGFB2, KCTD5, TUBB2B, DIO2, KLHL25, DCAF7, KIAA1549, NLGN3, CORO6, SPAST, WDFY1, RFLNB, SPTY2D1, NPAS3, BCORL1, STAMBP, KCNJ12, CREB5, ADA, FBXL18, DGKD, HEYL, MEGF6, TET3, GRM4, VPS25, LIF, GID8, MARK3, SH3PXD2A, SLC1A2, N4BP2, ZDHHC5, TRIB2, STX16, NCOA3, KIAA1549L, EMP2, COL5A2, UBE2H, TIAM1, KIFC2, ARRB1, DCLK3, KPNA4, LPGAT1, MMP2, PAIP2, TBX21, MAP4K4, ENTPD7, PLEKHA1, COL16A1, EVA1B, PCYT1B, STMP1, ZBTB10, BAK1, NID1, SPARC, SLC35B2, MBLAC2, KLF4, BLMH, ADAMTS17, FOXO3, CDKL2, MATCAP2, USP31, G6PC1, ARSB, RAB30, OTUD1, HBEGF, DCUN1D4, CLCN5, CYTH3, CTC1, AGPAT4, BBC3, TMEM132A, TMEM65, PAQR3, HDAC4, MGAT4A, YRDC, ATG14, TNFRSF1A, HAPSTR1, PDGFRB, TNRC6B, KLHL42, CCSAP, ZMYM2, PRICKLE2, NDST1, PLXNA1, NRSN1, PURG, SLC16A14, GPCPD1, KDM4B, SPATA2L, CCDC88A, HMCN1, COMMD2, BTG2, AMFR, N4BP2L1, URM1, KIRREL1, NKRF, HLF, USP34, CHMP6, PRKRA, FBXL20, HOXC13, LARP4, ZBTB46, PXDN, ZNF362, CLEC3A, VPS37C, CDC42SE1, CCDC28B, XKR6, RAB15, DNAJB11, FRAT2, AK1, CNOT8, KPNA1, NRAS, MORF4L2, SPNS1, PCGF3, HMGN3, TBC1D7, PRRC2C, PCDHAC2, SMIM21, IFI30, IRS1, GGCT, NCMAP, PDIK1L, RLIM, TNFAIP3, PALM2AKAP2, GXYLT2, MAPKBP1, DICER1, ADCYAP1R1, RFX7, TMEM201, C1orf226, NKIRAS2, SETDB2, SAP30L, COL5A3, CSPG4, MAP3K2, SLC6A14, FOS, NASP, ERC1, PLEKHH2, PER3, HNRNPUL1, CAMTA1, UACA, SPRY4, SS18L1, FRAS1, RNF39, PMP22, ZBTB47, MSL1, NEBL, NAA40, CAMSAP2, MAP2K4, KY, RHOBTB1, GPI, ZBTB5, TSC22D3, COL7A1, BACH2, TPM1, ARHGAP31, CD276, RAB14, SYT14, ZBTB34, MFAP3, DNAL1, TLCD3B, BMP1, SUB1, MLXIP, LMLN, ANTXR2, EVA1A, HS3ST3B1, XKR4, CAVIN1, TRPM8, STRN3, AKT3, UBTF, SLC43A1, CNR1, UNKL, TP53INP1, CPEB3, KCNK10, RLF, TFAP2C, HIP1, CALU, MLLT11, KREMEN2, ANK1, ATP7A, EIF2S2, ZNF469, RNF141, VAMP7, ARFGEF2, SMIM12, TRPC6, TET2, XPO5, GARRE1, PHLDB3, SP1, ZFYVE26, CDC42BPA, EPHA10, BCL2L2, WWTR1, EMSY, TGIF2, MAPK10, NFATC4, SGMS2, GAS7, TRIL, WBP1L, RAB6B, DAB2IP, PLP1, VHL, PURA, MIDEAS, DENND1B, ATXN1, TMEM183A, DEDD, PSEN1, SNTB2, SEMA5B, PLAG1, FZD5, GLIS2, SLC25A44, NDN, SLC25A22, ZIC5, RORA, NUFIP2, CUEDC1, SLC24A4, COL4A5, CHIC2, CBX2, KLHL9, RNF122, MTSS2, SGCB, CSRNP2, TRIM37, LAMC1, ZER1, NKAIN1, DAAM2, DNMT3B, RAP1GDS1, TRAF5, RIC3, CTNNBIP1, RYBP, RHBDD1, DCAF12, TMEM236, ERP44, RUNX1T1, ABHD4, IL10RB, TMEM86A, GLIS3, HPCAL4, FZD4, HAPLN1, PPP1R3D, TPK1, GGA1, LARP4B, CA2, USP6NL, RBFOX2, NAP1L3, FGD4, CLEC2L, CTNND1, ADAMTS18, RSKR, TATDN2, COL5A1, GK5, TSPAN14, SUN1, SAMD4A, ARL4A, NUDT11, PPM1D, FNDC5, PROSER1, AAR2, SARM1, FAM168B, JOSD1, RCOR1, SLC16A2, NANP, COL4A3, PLEKHF2, CALM3, KIF24, IMPDH1, CHFR, HYCC2, ZDHHC15, STK38L, GCC2, AKAP19, SLC7A6, KDM2A, PRR14L, ETV4, NEXMIF, CILP2, LRP6, FBRS, NREP, HNF4G, PHACTR2, SNRK, SLC36A1, SAMTOR, PCDHA8, ZNF385C, CPS1, RIPOR2, FAM53C, SLC5A8, RBSN, LASP1, SLC22A7, BMF, PER1, CMPK1, CLMN, NAV3, ARF5, KDM6B, PGAP2, COL6A6, DRD1, MIGA2, ARVCF, INA, SETDB1, DUSP2, CTDSP2, PKNOX2, ANKRD49, TSPAN9, ONECUT2, ASAP2, IGF2BP1, CAPN7, DRP2, CACNG4, C21orf91, ZNF704, ELOVL4, ARNT, LEP, MAP6, PTPN1, CTDSPL2, BCL11A, ARMC8, KMT5A, CCDC117, PHLPP2, BRD3, FBXO45, DDX3X, COL4A2, LOXL2, BAHD1, EFNA5, NSD1, UNK, STAT3, DIXDC1, MEST, MEX3B, ABHD5, BAIAP2, SBF2, IFFO2, USP2, PRRT4, LDLRAD4, ATRN, ISLR2, JMY, TRAF4, DPF1, ZNF24, SMTNL2, MTCP1, CCNT2, PIK3R3, SLC25A15, SIX5, C1QTNF6, EIF4E2, ADAMTS9, RTKN2, KLHDC3, XXYLT1, GNB4, ICOS, COL4A1, PALM, NAV2, DPYSL5, LYSMD1, TMEM127, ARHGEF10, NCKAP5L, SH3PXD2B, AMMECR1L, MAP2K6, EHD2, KCTD20, BSDC1, RAP1GAP2, MAFB, PPIC, FEM1B, TLL1, ZDHHC21, BTBD7, FAM193B, VIPAS39, KCNMA1, KIF26A, CAPRIN1, FCHO1, SLC39A9, CELF6, TRIM9, RNF169, LOX, CLK2, STRN4, MSTN, WDR26, TMEM259, AKAP13, TUBB2A, R3HDM4, MATCAP1, JPT1, POLE3, AHR, ISL1, KLF12, POU2F1, RERE, TRAM2, STX17, NANOS1, PAPOLG, ARRDC3, EN1, BCL7A, PRKAB2, NPAS4, NFIA, CACFD1, SVEP1, DYNLT1, MROH6, ABCE1, ARK2C, PCDHA3, UNC13B, THSD4, PI15, GNG2, DTWD2, ATG9A, CAV2, INO80D, VPS36, PXYLP1, SCML2, RAB40C, ROBO1, RIT1, ELL2, MED12L, FERMT2, MGAT4B, TTYH2, AMMECR1, ATP6V1A, MAPRE1, DCAF5, LPL, GTPBP2, KIF26B, FIGN, DCAF12L1, RASAL2, DIABLO, CALCR, RAPGEFL1, UPK1B, COL15A1, L3MBTL4, POPDC1, FMN1, INSIG1, LAMTOR1, MAT1A, MLF1, ADAMTS7, DNMT3A, GSTA4, TTC14, SCAI, PPP1R13B, SLC71A2, ELF2, TMED9, AKAP5, CCNL2, IDE, LUZP1, CPT2, UBTD2, NKAPD1, VANGL1, CANX, PDGFC, MCMBP, WASF2, EML4, IFFO1, SPTLC2, QKI, FBXW7, ENHO, JARID2, HEPACAM, AMER1, COL3A1, PTX3, SERPINH1, HMGCR, DHTKD1, MACROH2A1, MRE11, SLC43A2, ARRDC4, TIMM8B, PEAK1, GNS, SCAMP5, BLTP3A, TMEM163, TFEB, DPP4, RNF19A, PCDHA12, EML5, MAU2, FRMD4A, LOXL4, ATP1B4, NUCKS1, OXTR, MTMR4, SYNCRIP, PPARD, HMGCS1, RIC1, KIF5B, IGSF1, CCNYL1, SNX4, FOXO4, FBN1, ZNF518B, FCHSD1, DBT, XKR7, GPATCH2, BRWD3, FAM131B, KLHL28, PDHX, KLHDC10, BDH1, SLC31A1, COL4A4, TNRC18, GAB1, ENAH, SGK1, ABCB6, CX3CL1, PPP1R15B, PLSCR3, KDM5B, KIF3B, CDC7, PPIP5K2, PAG1, ARHGAP36, DIP2B, ANKRD13B, RIC8A, ELN, C1orf21, PHF21A, UBE2K, NKTR, SKI, ASIC1, PLPPR5, NUP160, SH3BP5L, KMT5C, SH3GLB1, HDGF, SENP1, XPNPEP1, YY1, ERCC6, NFAT5, PCDHA10, ZFX, FGA, SERBP1, ASPH, SCN7A, FKBP4, PCDHA4, PHF14, DENND5B, MYO16, PLPPR4, VASH2, COL22A1, CHSY1, SIAH3, CCDC50, DNAJB2, PRPF40A, KCTD3, MMP24, LSM11, REPS2, C11orf87, COL24A1, LYPLA1, RTL5, ANK3, ZNF609, DLG2, PITPNM3, NEGR1, PCDHA6, PTEN, ATP2B4, SERINC5, ZBTB40, CAMK2G, VPS13C, WASF1, SIKE1, KBTBD8, DCX, CBX1, GCSH, PCDHA11, STAG2, ETV6, ADAMTS2, KMT5B, FBXO41, NAA60, AKAIN1, PCDHA5, YBX3, CNOT6, CBX5, COL2A1, METAP2, ACACA, SH3RF3, GPR85, DIRAS1, PAN2, MAP6D1, CASP7, TACC1, MBTD1, STMN2, MLIP, LNPEP, CEP97, DPYSL2, CDK6, USP42, E2F7, TMEM33, STX1A, PPP4R3B, TRAFD1, NAV1, DLGAP1, SYPL2, MIER3, SHISAL1, FAXC, DOT1L, WSCD2, CBX6, HELZ, TADA2B, IL1RAP, SLC6A17, ADAM12, XRN1, NFIB, MAFG, PCDHA2, MED26, LRRC58, ERLIN2, ZKSCAN7, YWHAE, RTL6, ZMIZ1, OSBPL3, CEACAM1, CCSER2, SHPRH, LAMA2, RPS6KA3, COL6A2, NCKAP5, ZBTB43, SOCS7, TMEM169, CSNK1G1, U2SURP, MOG, ZBTB41, CCND2, NID2, NOL4L, EML6, RIOK3, SHROOM2, ZNF282, SYT2, OTUD4, HOOK3, ZHX3, POGLUT2, NOTCH2, FBXW9, FAM124A, TET1, GNA13, HIF3A, ILDR2, SCHIP1, TMTC3, DCUN1D5, ATP1B1, NECTIN1, COL1A1, ITGA11
Column: EMMM-10-e8046-s003.xlsx-NO_related_miR-29_targets-Predicted_miR-29_targets_TargetScan_6_0
Caption: known to be involved in the regulation of NO or reactive oxygen species levels (**Dataset EV2**)  Dataset EV2  Click here for additional data file

Genes (245): NDUFS1, MSRA, PDK4, GSTP1, APOE, UCN, NCF1, ARG2, IL10, DLG4, ADRB2, ADM, CSDE1, CNR2, ROMO1, EGFR, PRDX2, MAPK14, EPX, PRDX5, TP53, NUDT1, DUOX2, PDGFRB, EPHX2, SMTNL1, NPPC, CYGB, NOXO1, ADRA2A, MPV17L, GRB2, IER3, GJA5, DUOXA1, CYBA, CAMK1, PTPRM, SPR, BMP7, AKR1C3, AGTR1, NPR3, IL19, SGK2, PAX2, ATOX1, FCER2, CAV3, TIGAR, PRDX4, FBLN5, ADCYAP1, CBS, SELENOP, DYNLL1, MBL2, XDH, APOA4, SIRT2, SCRT2, TXNRD1, NOS1, ATP7A, PRKCA, LYPLA1, ACE2, PRG3, TLR4, RAC2, HMGCR, CHURC1-FNTB, GCHFR, GLA, F2, RNF7, SYK, SRXN1, PARK7, NOS2, DDAH2, GPX1, PLA2G6, EDN1, VIP, TLR2, NOX3, PNKP, CFTR, CYP1A1, TLR9, NOX1, GLRX2, TGFBR2, P2RY1, ACE, F2RL1, PDGFB, AATF, CYP1A2, FNTB, UTS2B, NDUFS4, GRIN2D, PRKN, SOD3, PREX1, IL18, ZNF205, DNM2, ZC3H12A, SOD2, PRDX3, UTS2, HP, PLA2R1, TGFB1, RAC1, KRAS, MAPK9, HSP90AB1, CRYAB, GSS, DRD5, PRKCD, OXR1, NOD2, PDK3, PRKG2, AKT1, TTN, AOX1, GPX3, HDAC6, PRNP, CCS, NDUFS3, CAV1, SCARB1, PTK2B, GLS2, HIF1A, GPX4, ALOX12, P2RY2, NCF2, DDIT4, PRDX6, CCL2, INS, CCN1, BCL2, THBS1, NME5, NOS1AP, CD36, NQO1, PTS, AGT, SCARA3, NOX5, UTS2R, TXNRD2, TESMIN, CYBB, GPX5, ENG, DUSP1, ACP5, TPO, WASL, PRDX1, PGGT1B, BIRC3, GPER1, PMAIP1, DUOX1, NDUFA13, HBB, ATP5IF1, MT3, NOSIP, MPV17, CCN2, SOD1, GPX6, NPPB, PTK2, CNR1, SELENOS, SIRT5, NPR1, GPR156, STK17A, MPO, LPO, CAT, PRKAR1B, KDR, APLN, TFAP2A, GPX2, ACOD1, ZDHHC21, FOXM1, TUSC2, GADD45A, HBA1, BNIP3, CYB5R4, CALCA, NAMPT, HMOX1, P2RX7, KRT1, ESR1, NOS3, SFTPD, FANCC, SH3PXD2B, SH3PXD2A, ADORA1, HTR2B, PPP3CA, RIPK1, JAK2, TSPO, ACVR2A, CALM1, NOX4, RNF41, CPS1, PID1, GCH1, NFE2L2, CDKN1A, NNT, HSP90AA1, DHFR, PXDNL, AGTR2, PXDN, NOSTRIN, BCO2, NOXA1
Column: EMMM-10-e8046-s003.xlsx-NO_related_miR-29_targets-Genes_related_to_NO_or_ROS_GO_and_Qiagen_NO_pathway
Caption: known to be involved in the regulation of NO or reactive oxygen species levels (**Dataset EV2**)  Dataset EV2  Click here for additional data file

Genes (12): PDK4, LYPLA1, ZDHHC21, CPS1, SH3PXD2A, SH3PXD2B, PDGFB, PDGFRB, HMGCR, PXDN, CNR1, ATP7A
Column: EMMM-10-e8046-s003.xlsx-NO_related_miR-29_targets-Genes_related_to_NO_or_ROS_that_are_predicted_miR-29_targets
Caption: known to be involved in the regulation of NO or reactive oxygen species levels (**Dataset EV2**)  Dataset EV2  Click here for additional data file

Paper: PMC5840545
